Source: Rummagene, which extracts columns of genes from supplementary tables. Genes are given as human symbols even where the study used another organism, and not in the table's order.

Genes (201): ARVCF, THAP11, WSB2, RAB3A, KRT81, SLC37A1, QPCTL, NECAB3, BCR, ICAM5, RAB40B, PPME1, EIF5, ZNF263, ZNF835, GLOD4, JKAMP, FAM90A1, PANK2, DESI1, NPTX1, RAP1GAP2, CBLN2, LONP1, CCNP, P2RX6, CCDC177, SEH1L, ZFY, ABCA3, ZNF667, PDZD4, SULT4A1, YPEL2, FAAP24, SPIN2B, HNRNPL, PTGES3L, NHSL2, SEPTIN5, MEI1, R3HDM2, ZNF587B, KLK10, SAMD15, WDR76, CHGB, INSL3, ZNF154, DBP, SPAG4, STK26, COG1, CYTH2, GPR173, YBX2, TTLL1, MGAT3, PLD6, PDZD9, ELK1, CLSTN3, MAPK1, CTSA, GNPTAB, PHLDB3, HDX, CSNK1G2, LRRC4B, FSIP1, RAB40C, ACSL4, PMM2, HOMER3, DLG3, ADARB1, MBOAT7, GABRB3, DEPDC5, BCO2, PPP4R4, KREMEN2, NDN, PITPNB, EIF1AX, TMED3, ZNF597, TCEAL1, KCNAB3, PCSK1N, TDRD12, CNFN, EXOC3L2, CFAP410, GPR179, FXYD7, KCNN1, RTL10, BAG5, TUBGCP4, DUT, ZNF780A, KPNA3, CARMIL2, GCAT, INSM2, CIC, PLCB1, HSP90AA1, FBXO21, SPNS2, ZNF526, ELAVL3, RFC5, PIM2, ZNF582, HDAC5, AAGAB, REXO5, MYADML2, GLA, ZNF878, SULT1A1, MIEF1, DOK4, C16orf95, HS3ST2, RCCD1, BORCS8, NMRK2, CCNA1, CBARP, RNPS1, CHMP1B, BTBD2, MAGEH1, DYM, NTHL1, DHX40, ANKRD29, SMIM10L2B, KISS1R, ULK1, SENP8, PRPH, PLBD2, OXGR1, DNAJA3, UTP14A, IPO4, FBXW8, KCTD4, ADPRHL1, PDE4A, SMPD3, ZNF470, FLCN, PPP5C, CDIP1, BRI3BP, SPRYD3, MEIS3, ZKSCAN2, ATP9A, ZNF521, TOMM40, DDN, PPP1R12C, GIT1, AP2B1, ARL4D, TVP23B, P2RX5, DMWD, OTUB2, CDKN2D, SART3, CSNK1G1, TNFRSF11A, ASMT, VAC14, MRM3, GNRH2, BEX5, JPH4, GDPGP1, STX1B, SLC26A11, SACK1D, GLG1, MAZ, ZNF711, PDPK1, UBL4A, MPPE1, CELF4, GNAS, STXBP6, BCL11B, SPPL2C, ENO2
Column: elife-70779-fig8-data2.xlsx-Raw_enrichment_results-Unnamed_1090
Caption: of the adjusted p-value of each term. See also Figure 8—source data 1 and **Figure 8—source data 2**  Enrichment results of the genes in the consensus module (colored ‘turquoise’)

Genes (197): TSPYL2, MEI1, NOS1, NEURL4, TOP1, PDE4C, ALOX12B, SULT2B1, CLTC, PIM2, USP7, ANKRD54, TRMT2B, UBQLN2, TAOK3, PARP6, CCNF, ZNF630, EDN3, AACS, CORO1C, RHEBL1, RASL10B, TBCD, KLHL34, HAPLN4, LENG9, SMIM17, AP1B1, WSB2, ZFP28, MIEF1, RNASEH2B, RTL5, ZFP64, ZNF280B, CAMKK1, ABCA3, TUNAR, MAPT, ARVCF, PJA1, CARMIL3, CACNA1I, PAFAH1B3, ENDOV, RBM12, EIF3C, PKNOX1, SLC25A15, DMWD, TRPM2, PARPBP, SUGP2, SMIM10L2A, PEG3, UPK1A, FBXO27, ZNRF1, TNFRSF13C, HROB, NOTUM, EPOP, GNB1L, POLR2E, FBXO31, L1CAM, FDX2, ARMCX1, USB1, ZNF441, RIT2, KCND1, ZNF563, RAB37, INHBC, DDX24, GABRA5, PWWP3A, HIPK4, ZNF575, SLC8A3, UBOX5, RTN1, USP9Y, MINAR1, GPC3, DHX40, MGRN1, PIF1, MPPE1, DUSP3, RPTOR, MED9, G6PD, EEF2K, YIPF2, MCAT, IGLON5, TIGD7, CALB2, RAP2A, TRMT61A, GSK3A, MARK4, RBP5, KRT8, TMSB15A, PRSS8, AP3D1, SEL1L, RNMT, TTC12, M6PR, ADORA2A, SYT5, PAK3, CABYR, PPP1R13B, C15orf61, EDC4, SORD, TP53BP1, PKD1, GMPR2, FAAP24, HS3ST4, RUNDC1, TANGO2, MAP1LC3A, ERICH6B, PKMYT1, TESC, ZNF335, ARSL, MYPOP, LIPG, MYBBP1A, ANKEF1, SNURF, KLK7, MAST3, SPRING1, PARD6A, PDZD9, PRC1, CA11, MLLT1, CDIP1, PNMA8B, ZCCHC18, NOVA1, ZNF774, ZNF711, SLC2A14, CLPTM1, COPS2, ZFP90, PNPLA5, DCUN1D2, TIMM22, NETO1, CDKN2D, GPATCH1, PCBP3, NAPA, P4HA3, PUS1, YWHAH, MEGF8, BMP2, MAP3K10, CEP76, GPR176, ZG16B, ZMYM3, SPATS2, CYP46A1, RHBDL1, B9D1, RNF24, EEF2, ZNF814, PRRT2, TAF4B, IGFBP6, IFT38, ZNF671, USP31, SLC6A4, ZNF839, STK26, RALGAPA1, SLC7A4, MRM3, KCNN1, TMX3
Column: elife-70779-fig8-data2.xlsx-Raw_enrichment_results-Unnamed_1091
Caption: of the adjusted p-value of each term. See also Figure 8—source data 1 and **Figure 8—source data 2**  Enrichment results of the genes in the consensus module (colored ‘turquoise’)

Genes (201): BRSK1, MAP2K5, INHBE, SSBP4, CALM3, OTUD5, CLSTN3, ARMC7, UNC45A, RAC3, ZNF749, NLRP2, KRT18, KCTD1, ZBTB7A, KLK10, ESCO1, MTFMT, CBARP, SLC25A41, FUT1, ARMC6, SLC12A5, XRCC1, MGRN1, APBA2, RTL10, CDIPT, APC2, CACNA1I, PHF20, TTLL12, ARMCX3, ALOX15, GRIPAP1, COCH, JPH3, CELF6, HS6ST2, ZNF587B, RSPH14, KCNH3, IQSEC2, KDM8, SLC2A3, FLRT2, EARS2, ZSWIM9, RAB26, WDR88, DRD2, VAT1, PGM2L1, TULP2, NLRC3, SIAH3, GGT7, CDH3, IGF1, GPATCH1, RNF112, IKBKG, LRRC37A2, ADSL, SEPTIN3, PDE4A, PLD3, SUDS3, PPP1R37, SLX9, PORCN, NOVA2, MPP3, SPIN3, PRR19, TIMM22, CIC, TANGO2, TAF4B, U2AF1, EIF3L, DHPS, ZNF470, ALOXE3, GALNT9, BOLA2, EML1, PTPRT, PTGR3, CLTC, CITED1, SIX4, C14orf132, GLYR1, GPRASP1, ZNF835, DBP, PPP4R4, ERCC2, CPNE6, ADAT1, TNK1, GEMIN7, INTS6, CA4, PNPLA3, FLYWCH1, TASP1, SV2B, UBE2L3, DOK6, TRIM72, DUOX2, LSM14B, LRFN1, ZNF174, ADRA1D, THOC5, ZNF575, MMP15, TM6SF2, ARNT2, DNASE1L1, SREBF2, CARM1, SCARF2, RAI1, TIMM8A, VSIG10L, GAS6, ADAM21, KSR2, PHLPP2, EEF2K, TMUB2, AFG3L2, ATP2A3, GNG7, SLC9A6, CCNF, RABGGTA, SLC27A2, WDR24, NALF2, MYG1, PDCD2L, RNF128, PLCB1, GFOD2, ZNF69, IPO5, LASP1NB, CLDN6, ZSCAN1, TDRD9, BAG5, ARK2N, DOK5, TEDC2, HAPSTR1, DCAF11, NONO, PTCHD1, KIRREL2, COL6A1, RNMT, EGLN2, MCHR1, SGSM1, BAIAP2, HPRT1, RFPL2, NF1, FASTKD5, TUBA1B, GABARAPL1, FBXO21, TAOK3, ABR, DDX28, TRAF3, TRPC5, SVOP, BUB1B, MYO5B, NLGN4X, GABRB3, KBTBD6, RPTOR, NAP1L3, CDR2, MAST3, SSTR1, PIK3R2, RNFT2, TMEM132B, LINGO3, GGNBP2, TIMM29, QTGAL, MAP1A
Column: elife-70779-fig8-data2.xlsx-Raw_enrichment_results-Unnamed_1092
Caption: of the adjusted p-value of each term. See also Figure 8—source data 1 and **Figure 8—source data 2**  Enrichment results of the genes in the consensus module (colored ‘turquoise’)

Genes (203): MARS1, KCTD1, SRSF6, BBS4, GALC, PLXDC1, GSKIP, PPP1R13B, IFT38, CALCOCO1, SMARCA4, SKOR1, ZNF181, TSC22D3, GSG1L, PAFAH1B3, IPO4, KLHDC4, VAT1L, DEGS2, MAPK1, APPBP2, SPIN2B, PRPF40B, THAP11, SLC35D4, C19orf73, ZNF814, BAIAP2L2, DUS1L, NT5DC3, GRIN2A, ZNF519, TMEM132C, ARMCX2, DHDH, POLE, TUNAR, PPIP5K1, POLR1G, FAM133A, DACT3, MSL3, SUCLA2, RCCD1, CSNK2A2, IRGQ, STARD5, NOP9, SLC38A6, YJEFN3, YIPF2, PEG3, CDKN2D, DLGAP4, GABRA5, CRK, ATP6AP1, ANKRD24, DCAF11, ZSCAN18, UBE2G1, AMN, NPIPB12, HES7, GPI, GP6, DHRS11, KCTD13, ZW10, SLC25A42, TMEM186, SYN3, KREMEN2, CLUL1, ARK2C, FBXW9, FOXJ2, KBTBD7, SMIM17, PVALEF, TIMM50, ST13, PABPC1L2B, GID4, DDRGK1, GABPB1, ZNF821, SS18L1, PRPH, CHAMP1, CYP2A7, GPC3, POLD3, TFE3, RFC5, TANGO6, RTL5, TP53RK, UBE3B, SAMM50, NBR1, POLR3E, PLCB4, ST8SIA2, TMEM145, ATP7B, SLC25A23, SEC23A, NIPSNAP1, IL11, ZNF549, STK24, XRCC1, NLGN2, PNMA8C, RRP7A, CD226, CDH2, KCND1, PTRH2, UBFD1, FGD1, TNFRSF13C, ESRP2, BAIAP2, PYDC1, EFNA2, SEH1L, GLYR1, RTN4R, IGLON5, EBP, CILP2, TBC1D24, KLHL13, SLC25A17, RTL8B, TMEM143, MPPED1, NONO, SLC47A1, RAB3A, NUMBL, GNAZ, FTCD, PIK3R2, ASPG, HRK, MBD1, SHF, PRNP, KLHL22, ELL, PDCD7, DISP2, FGF13, GPRASP2, DIRAS1, TMPRSS9, LRP3, JPT1, SEZ6L, ZNF563, CASKIN1, GSS, CA11, FBXL16, NOS1, ARL17A, MCHR1, CBLN4, NKPD1, SLX4, ARVCF, TOM1L2, TEDC2, ADARB1, RRP1B, PDK3, SPRYD3, LSM12, ARMCX1, ZNF213, HS3ST2, STRN3, RHOT1, CD163L1, PPP1R37, MED6, SUDS3, PLK5, SRRM4, LRFN3, GALR1, RBBP9, HAS1, ATXN7L3, EIF2S3B, DKC1, PPP5C, GOLGA8H, GLTPD2
Column: elife-70779-fig8-data2.xlsx-Raw_enrichment_results-Unnamed_1093
Caption: of the adjusted p-value of each term. See also Figure 8—source data 1 and **Figure 8—source data 2**  Enrichment results of the genes in the consensus module (colored ‘turquoise’)

Genes (198): GID4, RTTN, SPC24, TBC1D24, NYNRIN, MMP24, ZSCAN18, PABPC1L2B, SYNE4, ZSCAN22, SELENOV, SLC35D4, REXO1, GINS3, TM9SF2, FASN, ZNF304, USP31, VAMP2, TM6SF2, MLST8, REX1BD, MTRF1, SHD, CILP, NF2, ZNF45, TDRD9, GABRG3, AP4S1, HDAC5, RTBDN, FSCN2, ATP1A3, PACSIN2, NUDT15, AURKA, SBK1, FOSB, KSR2, PMM2, SLC7A6, HCN4, AFG2B, OR1F1, IDS, SKA1, TAOK3, PAK5, PBX4, LBHD2, GRB2, CTU2, ST8SIA5, FBXW9, EDC4, AKAP10, SPATC1L, PPP2R1A, SPATS2, GNG7, KCNG2, ZNF181, ZNF222, BLOC1S3, MOSPD1, RANGAP1, C14orf132, TANGO2, C11orf71, THOP1, YIPF2, PWWP3A, HAS1, SRRM4, SLC23A2, CDH2, PDE4C, TTC9, POLR2A, OTUD7A, CA4, GNG13, MPP1, ZNF223, DRICH1, TLK2, MEGF8, MEX3B, FUT1, GMPR2, ZNF843, CILP2, PPM1F, CBX5, TMEM179, ARL4D, TBC1D25, CDYL2, ATRN, SPNS2, PI4KA, CHP2, CACNB1, DUSP14, DMXL2, NSF, STRC, RHBDL3, STRN4, NECAP1, LIN7B, SLC43A2, ASPHD2, PGRMC1, LANCL3, GLG1, UBE2S, NAGPA, ZNF749, GLT1D1, BAHD1, PRPS2, PRC1, PPFIA3, HAS3, SYNGR4, TRAPPC6B, SEC23B, PJA1, FBXW8, NDRG3, ATF7IP2, ALG11, PNMA8C, GPI, HRH3, TOX2, RUNDC3A, RMC1, RNMT, TIMM29, SULF2, MAGEE1, ZNF30, ATP6V0C, RAB3A, HSP90B1, RDH13, RTL8C, MINK1, SLC2A14, LPIN2, KIF5A, WDR45, DIAPH2, CLDN6, PRH1, GRIPAP1, CDC50B, TTC8, ZNF671, CHRDL2, GPRASP3, SLX4, TMSB15A, PDXK, PGAM5, CIT, TRAP1, VRK1, DRG2, FAM174B, SAMM50, FAIM2, WARS1, MAZ, ZNF74, SMIM45, DOC2A, TUBB4A, PABPC1L2A, PARVB, IGFBP6, GIT2, PCBP3, PVALEF, UBL4A, MAGED2, CDR2, TTC5, B4GALT6, PRR19, PNMA8B, JOSD1, TOM1, TRPC5, ST13
Column: elife-70779-fig8-data2.xlsx-Raw_enrichment_results-Unnamed_1094
Caption: of the adjusted p-value of each term. See also Figure 8—source data 1 and **Figure 8—source data 2**  Enrichment results of the genes in the consensus module (colored ‘turquoise’)

Genes (203): ZFP1, HPS4, RABGGTA, CHTF8, SNAP29, DSN1, EIF5, IL11, RILP, RFC5, SPAG4, AKAIN1, BICDL2, ZNF549, STAC2, DCC, RTL6, G6PD, DYRK1B, FSCN2, PDPK1, SEPTIN3, LYSMD2, ZNF519, CDT1, RACGAP1, B4GALT6, ANKLE2, SOCS7, TVP23A, SLC30A4, CRTC1, RTN2, EXOC3L2, PIP4K2C, APPBP2, KLF16, TANC2, ZSCAN1, FNDC3A, TMEM132D, TRAP1, ATP2A2, PCNT, MAPK3, SYT16, XRRA1, RANGAP1, NPTN, SLC17A7, KCNH3, UTP14C, PNMA8A, TESC, CEP170B, MCOLN1, PPP2R1A, ZNF14, FKRP, SHBG, MAGIX, SLC2A3, ASPG, SLC2A11, TFE3, ZNF229, NALF2, BEX5, PCCA, TMEM185A, PGK1, GLCE, CSNK1D, HDHD2, AFF2, ARHGDIA, VPS33B, PDE4C, ZNF610, WDR25, XK, ZNF280B, STXBP6, WNT3, RAB3D, MAST1, APC2, ZNF93, ZNF263, SLC5A2, PGP, CHRNA7, RMC1, ZNF416, DHDH, MYO15A, ADISSP, RPUSD2, FTCD, HAPSTR1, SMIM10L2B, FSD1, DUSP3, HROB, ANKRD29, EARS2, ZNF749, CABP7, FXYD7, ATP6V0C, ZNF628, CBLN2, CIT, TLE6, RTBDN, NAA20, PARP2, CHIC1, SLC66A2, CCDC188, GRIK5, PABPC1L2A, FAM90A1, TRMT2B, CDS2, FAM171A2, ALKBH5, CALM3, AKAP6, CNFN, GLT8D2, NKRF, CADM1, FITM2, MYBBP1A, USP22, TTLL1, BCL11B, HACD3, WDR13, RANGRF, TDP1, C17orf107, PRR4, PDE1B, DNAL4, TEF, CILP2, ADCY9, HS3ST2, ALKBH6, GATD3, ANKEF1, DDX28, HTR2C, TRAPPC2, RPA1, FBXO33, ZNF222, RASD2, SULT1A2, PRKCB, KCNB1, GSKIP, CACNA1H, C19orf73, TMEM59L, ZNF329, ZNF554, ZFP90, MYG1, GPRASP1, CENPN, CYTH2, NDRG4, VWA8, ZC3H7B, DMKN, C17orf75, BEX1, TIMM29, MAP3K9, GAREM1, CSTF1, SMARCA4, ZNF180, PRRT2, ZFY, ALG1, SCARF2, SUDS3, EFL1, PDCD2L, TGM1, WDR76, BICDL1, ENTREP2, MAGEH1, CABLES2, LYSMD4, EVPL, TMEM145, ZNF584
Column: elife-70779-fig8-data2.xlsx-Raw_enrichment_results-Unnamed_1095
Caption: of the adjusted p-value of each term. See also Figure 8—source data 1 and **Figure 8—source data 2**  Enrichment results of the genes in the consensus module (colored ‘turquoise’)

Genes (198): MANSC1, PCNT, SMIM10L2A, IL17RA, TIGD7, RPA1, ASIC1, ZNF574, GID8, RBFOX2, UBFD1, TCF20, SLC16A2, CHGB, ESRP2, FOXJ2, CCDC106, ZC3H7B, CLIP3, MBD2, LRFN5, DMKN, MEIOC, SIPA1L1, NEUROD2, ZNF610, PLK5, MAFG, MARK4, RIMBP2, ZNF845, AHNAK2, ZNF544, KLHL22, MAST1, CALM1, NOVA1, SNAP25, SRRM4, CTXN2, NONO, CTIF, PROSER3, ZG16B, CSTF2, CACNG3, GRIN2A, GOT2, IKBKG, EIF3C, EPB41L3, SCAF1, KLHL26, USP31, MN1, OPA3, ZSCAN18, ALKBH5, TTPAL, ZIK1, TMSB15A, UTP4, ZNF671, FARSA, SMARCA4, EPOP, ANAPC7, PPP1R1A, RBFA, TMEM185A, P2RX6, CCDC157, CD99L2, NSMCE3, CYP46A1, ZXDB, TRIM69, MTHFD1, ZCCHC18, TRMT61A, ZNF132, CMIP, ANKRD29, CDC25B, RUSF1, WSB2, CERS3, TPTE2, MPP3, ZNF526, GALR2, CALCOCO1, ZPR1, PLPPR2, INSYN1, VRK1, CORO7, ADAT1, CCDC120, TIMM8A, UBE2S, NOP9, GNAZ, M6PR, GLRA2, CABIN1, CAMTA2, CKAP2, CSNK1G2, SYP, SSBP4, DACT3, LMTK3, ARHGDIA, BEGAIN, ZNF66, RPRML, MAP3K10, HOMER3, ALOX15, FOXK2, TEF, ASXL3, ADCY9, RNPS1, TMEM179, PRPF40B, SEPTIN6, CHIC1, RAB35, KLHL33, CSDC2, CABYR, ESCO1, ZNF180, SV2B, SLC35A2, B4GALT5, PNMA8B, ZNF213, METTL22, ZNF556, FBXO21, AIRE, TMUB2, TSPAN7, GPRASP2, C19orf73, CYB561, PSMD11, PPFIA3, KCNJ12, MYH10, RAE1, ZNF48, PVR, PHLDB3, PHF20, MEGF8, BICDL1, CDIPT, MPND, RAD51, NEU3, MAP2K1, CDH3, ZNF223, RTN4RL1, TMOD2, DGKH, PBX4, SCG5, ZNF30, MCAT, CBFA2T3, CPEB1, NPTXR, NPAS1, TLE5, SRP54, TPSB2, WDR44, CDADC1, ARHGEF25, RABGGTA, TXNRD1, RMI2, NUP50, CAMSAP3, KIF23, EFNB3, TVP23B, NETO1, ZNF549, VSTM2L, CFAP61, NALCN, BCAS3
Column: elife-70779-fig8-data2.xlsx-Raw_enrichment_results-Unnamed_1096
Caption: of the adjusted p-value of each term. See also Figure 8—source data 1 and **Figure 8—source data 2**  Enrichment results of the genes in the consensus module (colored ‘turquoise’)

Genes (203): SIRAL2, MIEF2, PVR, ZNF584, ZNF778, ZNF235, ATP6AP2, TAOK3, INO80C, BAG5, ZNF689, DCTN5, LEO1, TMEM186, TLK2, ZNF521, KPNA3, BCL11B, GPRASP1, PIM2, PIP4P1, SLC16A2, CDK5R1, QPCTL, DYM, VAT1L, AP3B2, ZNF544, RNF157, ZNF430, CHRNA7, RTN4RL1, ZNF324B, RNF215, SLC35D4, DNAJA3, MYADML2, LCTL, FANCM, GPRASP3, BORCS5, SPATA2, CIT, SACK1G, DEDD2, STOML1, RLIM, SEPTIN6, ZNF57, KCNK15, PROSER3, POLR1G, SIRT4, ASB7, TOMM40, NOS1, MPP2, TTC7B, BTBD2, SMARCD1, PGK1, FAIM2, ZNF529, TTLL12, UBXN6, RAB40B, P2RX6, EML1, ZNF134, ZNF28, DKC1, CEP170B, SLC9A6, ZBTB25, ZNF628, ADNP2, XBP1, TTC39C, PMEPA1, KRABD5, SGSM2, SNAPC2, CDH13, DUT, WDR45, DESI1, ALOXE3, ZNF653, SUGT1, NOL4, OR1F1, AKAP11, MMP17, NR2E3, GPN3, SULT2B1, GTSE1, PI4KA, CIC, ZSCAN1, CRTC1, GABRQ, SLC32A1, NECAP1, NOTUM, CFAP410, RAB35, ABCA3, EPN1, MPHOSPH8, GCHFR, PIP4K2B, MINK1, KPNB1, STRN4, KIRREL2, PRPS1, GABARAPL1, NOS2, ADAM11, COCH, PGAP3, GNA11, TPBGL, EID3, MAPK6, PTGR3, ZKSCAN2, AP1S2, EARS2, OR2C1, FXYD2, BCR, GLTPD2, SCO1, ACE, CORO7, ERCC2, SLC17A7, CDH8, FOXRED2, PRKCG, TVP23A, PLA2G15, SUGP2, UPB1, ELL, ZFP3, GLA, KLF16, CSDC2, RGS6, ESYT1, MEI1, TANGO6, CHRNA4, NIP7, ATXN7L3, ARHGEF9, FLYWCH1, UBE2I, PACSIN2, PTPRM, DLK1, TRMT2B, FARSA, ST8SIA3, CBX5, FXYD7, NYNRIN, ELAVL3, NOP9, PEX26, DLGAP4, CALR, ZNF416, INSM1, C1GALT1C1, FGF14, ST8SIA2, ZNF280B, IL17RA, PRMT1, ZNF575, TTC9B, AP5S1, CBX7, CALM3, TASP1, SORD, BBC3, ZNF14, ZNF493, SEZ6L2, PPFIA3, BMP2, JAG2, BOLA2, SLC12A6, PPP1R3F, SNN, CD99L2, INSM2
Column: elife-70779-fig8-data2.xlsx-Raw_enrichment_results-Unnamed_1097
Caption: of the adjusted p-value of each term. See also Figure 8—source data 1 and **Figure 8—source data 2**  Enrichment results of the genes in the consensus module (colored ‘turquoise’)

Genes (199): DESI1, MPP1, RMC1, OTUD5, CNMD, RUNDC3A, AHNAK2, KCTD17, XRCC1, RAB12, MAPRE2, PANK2, RLIM, CDIP1, C15orf61, CSNK1G2, MEIS3, CPNE7, SLC7A6, NEDD4L, AKAP5, CLEC16A, ACTR5, ZSCAN5B, NDUFAF5, ZNF382, RAB22A, B4GALNT1, ADPRM, RAC3, RNF113A, HIPK4, CFAP119, ARMC6, CABYR, PROSER3, KSR2, CABIN1, NDRG3, MINK1, CCNF, TRPC5, GALR1, CDYL2, PRPSAP1, SENP8, CREBL2, STXBP6, ZNF681, RNF41, TLE6, TMEM132E, STRN3, LSM12, TM2D3, FKRP, NECAB2, RPS6KA5, DMWD, ZNF551, PRKCB, TUBA8, VMA12, DPH1, ZNF267, SEMA6B, NOTUM, FAM174B, ECSIT, TMX4, RTL1, TBC1D22A, TXNDC11, EIF2S3B, TANC2, SREBF2, AP3D1, DACT3, CLPTM1, SUDS3, TBCD, FAM216A, EVL, ATF5, CACNG8, PSMD3, BCL2L10, TMEM59L, TIMM8A, COPS2, LPCAT4, KCNQ2, HAS3, BEAN1, SPHK2, NPHS1, GPRASP2, MGAT3, RBBP7, NSDHL, ZNF174, CYP46A1, MAGIX, SNAP29, ELAVL1, GATC, SULT1A4, MPPED1, OPA3, BAIAP3, ZNF526, ZIK1, CSTF2, LDOC1, TEX30, KCNH6, CELF5, SEC14L4, ZSCAN18, ZNF233, PMM2, RACGAP1, B9D1, ZBTB45, PPP1R13B, FAM90A1, KREMEN1, HES7, HOMER3, PSPC1, PAFAH1B3, CCDC106, IRGQ, NUDT14, TBKBP1, PITPNM3, PDE1B, SCG5, ZNF324B, MYO5B, ISLR2, ZNF653, SGSM1, DLEU7, LASP1, FOSB, HOMER2, TOMM40, ENOX1, RHOV, C2CD4C, CAMTA2, HS3ST4, LETMD1, RALGAPA1, KLHL35, BCR, UBFD1, SUMO3, CLIP3, TVP23B, SLC7A4, SLC9A7, BEX1, KCTD13, ZNF219, ZNF93, AMER1, TERF2, NOPCHAP1, ZNF584, DCAF4, MNT, BICDL1, USP27X, ULK1, FXYD6, NEXMIF, KCTD1, ZNF263, DUOX2, ZNF714, YWHAB, TMEM121B, MAPK6, SLC39A6, MDGA2, SIRT4, EFTUD2, RAD23A, BCAS4, FBXW9, GRIA3, ZNF468, SCAF1, TTLL12, ARMCX1, SYNDIG1, KREMEN2
Column: elife-70779-fig8-data2.xlsx-Raw_enrichment_results-Unnamed_1098
Caption: of the adjusted p-value of each term. See also Figure 8—source data 1 and **Figure 8—source data 2**  Enrichment results of the genes in the consensus module (colored ‘turquoise’)

Genes (196): ZC3H7A, PRR19, IER2, PRMT7, SERP2, SUGP2, CMTM1, ZNF529, SLC8A2, PRH1, ADNP, ZDHHC15, MNT, ZNF845, FAM171A2, TMPRSS6, GJD2, DNAAF2, ZNF521, RFC5, MBOAT7, KCNN4, TEDC2, AFF2, UNC119B, ZNF324B, BEX1, CMIP, FLRT3, HAPSTR1, SARM1, NOVA2, ZFYVE1, ZC4H2, ZNF567, MRPL10, PCDH8, TDRD9, MOCOS, MAP2K4, JAG2, SLC12A6, DUS1L, ZNF285, TIGD7, MBTPS1, EFNB2, AP1B1, KLHL26, AP4S1, PNPLA5, GRK3, M6PR, PEX26, BCL2L10, SKA3, RAPGEFL1, GNB5, GDPD5, BTBD1, TMEM191B, SPTBN4, CDK16, TNPO2, BBC3, G6PC3, REPS2, PPP1R37, SLC2A11, APMAP, TRMT2B, SPTB, SLC47A1, TMEM191C, GPR19, SRC, TNFRSF13C, CLDN6, JSRP1, VAMP2, ZNF329, TIPE1, CABYR, FANCA, ADRA1D, CCDC47, C17orf107, MGRN1, EEF1A2, ACE, MAP2K5, SEC14L6, JMJD6, KCNG2, CYP1A1, ZFP28, RHOXF1, VAPB, GLA, ZNF626, DCTN5, PKMYT1, PRMT1, PIN1, RAB35, VSTM2B, GSK3A, ZFP3, RNASEH2B, ZNF530, STRN4, SUPT16H, PUS1, CLPTM1, DOC2A, HTR2C, ZNF493, BRCC3, BTBD2, KDM8, XIAP, IRGQ, VPS18, CDH2, CHTF8, SRRM4, NLE1, TAFA5, GRIPAP1, UNKL, ZNF324, PPP1R1A, CACNG3, PPTC7, MAZ, ACBD4, SACK1G, BTBD6, ANKRD52, CSRNP2, MPPED1, FBXL19, CLCN5, DTWD1, RMI2, TOMM34, RAP1GAP2, ZNF441, NOB1, ZNF597, DEGS2, KCNC3, RALBP1, MIEF1, ZCCHC3, PNMA3, PARP6, KIAA0753, MEI1, TP53TG3D, NOVA1, RTN2, GPR68, SLC25A42, EML1, PLCB1, CERS3, MARCHF9, BRMS1L, SACK1D, LASP1NB, EPN1, SHC2, MBD1, FZR1, SYNE4, AFG2B, ZNF154, GATC, TLE5, DBP, CLUL1, ARMCX2, SYP, NEXMIF, ASIC1, ZCCHC18, C12orf75, SCN4B, HSP90AA1, SLX9, FASN, ADORA2A, QPCTL, ARHGDIG, GRP
Column: elife-70779-fig8-data2.xlsx-Raw_enrichment_results-Unnamed_1099
Caption: of the adjusted p-value of each term. See also Figure 8—source data 1 and **Figure 8—source data 2**  Enrichment results of the genes in the consensus module (colored ‘turquoise’)

Genes (197): NNAT, LINGO3, CIC, GEMIN7, AKAP10, FKRP, ESYT1, PLXDC1, IDS, STMN3, RAB15, MEIS2, CLDN6, SCN4A, CABP1, SMARCA1, GNA11, CYP27B1, ARMCX3, FASN, NALF1, CRIP2, CACNA1A, TRIB3, TK1, FUT1, KCTD1, CDKN1B, KCNG1, MEGF8, VAPA, ZNF878, CHAC1, MEIS3, INSM2, RAB39B, ZNF839, NUDT14, SMPD3, SIAH3, KCNN4, SHFL, CAMTA2, SNN, CACNA1F, NHS, MAP6, KPTN, ZNF544, ZC3H12B, WSB2, SULT4A1, GARIN5A, PPP5C, BICDL2, GSG1L, C19orf12, ARMC6, PWWP3B, GALNT9, HEXIM2, VPS35, ZNF229, NUAK1, ZNF223, UTP4, AP3D1, RBBP9, MAGEE2, LPIN2, ZNF382, ARHGAP44, SMIM45, SCN2B, MEIOC, KCNH6, FHOD3, LILRB5, BORCS8, CUX2, UBE2L3, WARS1, ALG12, GNAS, TM6SF1, SPPL3, PNMA6F, OPA3, ZNF134, CELF6, SMARCD1, DENND6B, LMAN1L, RNF152, CDC6, CS, SPIRE2, SSTR3, UPB1, RTBDN, INTS6, PRRT2, PRNP, ZNF208, ZNF671, SKA1, GABARAPL1, NEFH, PTPRT, CHP2, KLHDC2, DEGS2, RIOX1, SEZ6L, DMWD, CDH13, ZNF66, CLCN7, KCNS1, NUDT10, TBC1D24, AP2B1, GAREM1, RAB2B, PYGB, SLC27A2, HSDL1, SLC35E4, CPT1C, ASB7, RSL1D1, CMTM4, GLYR1, CABIN1, ZKSCAN2, ADARB1, ZNF174, GRIN2A, EXOSC6, STX1B, ZNF521, LOC122526780, ZSWIM4, SLC30A4, TCEAL1, SLC66A2, RNF112, UNC119, ZCCHC3, MFSD12, ZBTB45, FGF9, PGAP6, ASPG, TFE3, TMEM255A, ZNF470, HDAC5, IFT38, ZNF829, NKPD1, MANSC1, TIMM8A, CSNK1D, TMSB15A, OLFM4, LTBP4, PFAS, PNMA6A, ZNF69, NUP88, MYADM, PAK5, MADCAM1, MAPK3, SSTR1, DGCR2, P2RX5, ZSCAN5B, CCDC88C, PNPO, TNFRSF13C, SKOR1, POU6F1, PTPRS, SIRT4, CIT, CRTC1, TUBA8, PNPLA3, USP11, LPCAT4, COCH, IL13RA2, CACNA1I, GNB5, MYO5A
Column: elife-70779-fig8-data2.xlsx-Raw_enrichment_results-Unnamed_1100
Caption: of the adjusted p-value of each term. See also Figure 8—source data 1 and **Figure 8—source data 2**  Enrichment results of the genes in the consensus module (colored ‘turquoise’)

Genes (194): SEPTIN3, AKAP10, RANGRF, TMEM191B, NPAS1, DNAJC5, MAPK8IP3, RRP7A, MYO5A, RPAIN, ZNF584, ZNF563, ZFY, GNG7, MEAK7, PNPLA5, ARIH1, ZNF668, MAST1, C12orf43, ASPDH, ATP9A, CA7, PCBP3, ASPHD2, GABPB1, ADSL, SHANK3, TULP2, ZCCHC3, ZNF430, NFE2L1, ZNF597, SRSF6, MAGEE1, ZNF567, SPRYD4, ZNF91, CDH2, ARK2N, NECAB2, GNAL, ZNF41, ARHGDIG, PRKCG, MOV10L1, CELF4, ZFP92, PNMA8C, FOXK2, TCF25, TOX4, TSHZ3, BICDL2, GATC, CLEC16A, TAOK3, ARMCX3, YPEL1, HROB, EIF2S1, AARS1, MBD2, FZR1, SEZ6L, LIG4, EIF2S3B, ARMCX5, VCPKMT, PALM3, BICDL1, CLTCL1, DLGAP1, AR, SLC4A8, MPZL3, BTBD6, SEC23A, OCRL, ADORA2A, KRT222, NANP, TXNDC11, NUMBL, HCN2, ATP6V0C, ANGPTL6, TMSB15A, SBK1, TMEM272, SLC25A42, LENG9, HDIP1, STRN3, RNF41, SGCG, JSRP1, ZSCAN2, NUDT11, ELFN2, RADX, ADAM11, TEDC1, POLE, FAM234B, FMNL1, ZFP3, PCDH20, PGS1, METTL1, CACNB1, SRXN1, CDIPT, LSM14B, CSNK1D, CTXN2, WDR45, SLX4, CHP1, OSBP2, SEC23B, PIGS, CPLX3, MED31, WDR25, RAB40C, CORO2B, RAI2, NUDT10, NAGPA, ZNF48, LRRC37A3, SUCLA2, UNC119B, SPRED1, TMEM145, HAPLN4, RALGAPA1, C1GALT1C1, ASXL3, ELAC2, RBFA, ZNF875, ZCCHC12, TRMT6, TINCR, ZNF587B, BORCS5, GJD2, SAMM50, RASL10B, OR1F1, VSTM2L, MYPOP, CNFN, SMIM45, TMEM179, PIGT, ZFP90, HS3ST4, NAPA, LYPD5, NRSN2, ZNF551, TMEM185A, DGAT2, HOMER3, POLR3B, GSPT1, SNAP25, SMIM17, TNFRSF11A, ZNF180, BEGAIN, AP2A1, NIP7, BRAP, TRAF3, CCDC47, ZNF582, BLOC1S3, ACOT4, CAMKK1, LETMD1, THOC5, TRIP11, DMWD, ZSWIM4, ARPP19, SLC8A2, TAF4B, USP22, ATCAY, PRKCB
Column: elife-70779-fig8-data2.xlsx-Raw_enrichment_results-Unnamed_1101
Caption: of the adjusted p-value of each term. See also Figure 8—source data 1 and **Figure 8—source data 2**  Enrichment results of the genes in the consensus module (colored ‘turquoise’)

Genes (193): MATK, ZNF667, TCF20, CALR, NOL4, TMSB15A, TIMP2, COX10, MYH10, ALDOC, GPRASP1, GSPT2, EGLN2, GRIA3, ATP2B3, ZNF675, CACNG8, TRAP1, POLRMT, RAB9B, TSLIG3B, SLC24A3, ZNF829, SLC25A17, LRRN4, INPP5J, CDIN1, PRH1, LGMN, CAMKK2, ZNF324B, RGS9, KPTN, RTF1, RDH13, TRAPPC6B, SEZ6L2, DLK1, FDX2, ZNF749, USP22, CDH3, NMRK2, FTSJ1, MAPK1, MPPE1, MYPOP, EFTUD2, CDH7, PDXP, ARK2N, RNF128, ARPP19, ADNP2, GH1, DENND6B, PPM1F, LINGO3, ASB16, PRKACA, TMEM229B, LRRC4B, MC1R, ZC3H7A, NETO2, TTC36, ZNF814, PRSS8, SUDS3, PITPNM3, SACS, PGBDF, NUDT15, SPPL3, RIC8B, AMN, L3MBTL1, PARVB, ACR, GLS2, WDR7, USP10, ZFP64, AKAIN1, TNPO2, PACSIN2, GSG1L, ATP2A3, RMI2, SCRT2, ZNF570, ALG1, REM2, CABP1, HSFX1, NALF2, CDKL1, PDPK1, NIPA2, SHISA9, PNMA1, DMXL2, ZNF473, MEIOB, RRAD, ARMCX5, PALM3, SCN8A, ZNF263, BRMS1L, AP4S1, MBTPS1, ZSWIM9, PVR, TCEA2, ZNF493, SAFB, NUP88, IRS2, NIPSNAP1, VAC14, MEGF8, PGAM5, NRSN2, PNMA8A, CREBL2, TM6SF2, MYZAP, KCNJ12, EIF3C, KRT17, HPS4, ATP23, ZNF689, HCN4, ZNF575, DHDH, ALPK3, CSNK2A1, WNT11, C17orf100, ATF5, BEGAIN, IFT38, ANKRD52, CSRNP2, ARK2C, COL6A1, MAGIX, RAB35, UBE2Z, STAC2, PGK1, CRHR1, B4GALT6, PNCK, MCTS2, NKRF, KCTD1, ATRX, FBXW9, CACNG3, CTSA, KLHL1, SS18L1, DIRAS1, GNB1L, RHBDL1, ZNF154, MARK4, RAB40B, GSG1, TOMM40, PGAP6, SLC32A1, BBC3, CRIP2, ISM1, NUDT11, SUGP2, HECTD4, PNPLA3, ARVCF, SLC12A1, CEP170B, ANKRD27, ULK3, CDKL5, ATP7B, NOVA2, ARHGAP36, UPB1, TERF2
Column: elife-70779-fig8-data2.xlsx-Raw_enrichment_results-Unnamed_1102
Caption: of the adjusted p-value of each term. See also Figure 8—source data 1 and **Figure 8—source data 2**  Enrichment results of the genes in the consensus module (colored ‘turquoise’)

Genes (198): PGK1, SSTR1, ASGR1, POU6F1, NUP50, OPRL1, FBXO33, CALM3, GGNBP2, INSM2, SRXN1, ST13, CACNA1F, ZNF470, ANKLE2, TUBGCP5, UNC119B, EPS8L1, MEIS3, ACR, XRCC1, SIPA1L3, ZMYM3, FNDC3A, ZSCAN18, ZNF280B, TTLL1, ZNF681, UNC13C, ST8SIA3, GLCE, CACNG4, RTL10, PTGES3, NOS2, KCNJ12, FBXL20, B9D2, TMUB2, RNF34, TMPRSS9, HSD11B1L, PDZD4, CACNG5, ARHGEF7, NF2, ZCCHC18, BOLA2, RSL1D1, LBHD2, FAM222B, TMEM143, FLYWCH1, ACBD4, LIN7B, RPAIN, HSP90AA1, ITPKA, ZNF335, ADCY9, AHNAK2, ZNF208, FAM110A, TMEM200C, PNMA8C, TOMM40, SRP54, PHOSPHO1, MEIS2, GNAZ, INSM1, SLX4, ZKSCAN2, PORCN, GPR176, GRIN2B, RRP7A, ARMCX5, GPRASP1, PNCK, METTL22, DLK1, ARK2C, NOB1, ZBTB45, CHGA, TRIB3, TUBB3, ASXL3, COPS2, MRTFB, XIAP, ARG2, SEPTIN6, CPAP, C2CD4C, HS3ST3B1, PLCB4, RTBDN, BEX1, RCVRN, CBLN4, NTRK3, ACVR1B, PDE4A, WDR24, PRR4, CNFN, AFG3L2, MN1, SPATC1L, ST8SIA5, CDH2, ZFR2, SIRT4, CS, TRIM72, SGSM1, TPX2, TOX2, KCTD13, ALG11, MACROD2, LYSMD2, KCNC3, TANGO6, ERCC2, UBE2G1, SNN, ITFG1, ZNF410, ZBTB7A, KIAA0753, GVQW3, CDKN1B, PRMT5, GCAT, SYNGR3, TANGO2, TMX3, MBOAT7, SLC16A7, ALDH1A2, YJEFN3, CES3, SH3KBP1, FGF22, SPPL2C, SRRM4, C12orf43, CANT1, CALB2, GSPT2, POLR1G, NOVA2, TDRD12, RAD23A, FAM219B, TIGD7, TMEM25, HSDL1, TEDC1, MAGED1, THOP1, ZNF416, NPTN, QTGAL, ARMC6, DACH1, MCAT, RAB11FIP3, ZNF473, SBK1, MAPRE2, ZNF671, ABTB3, RBFOX1, GEMIN7, STK26, TBCD, CABLES2, CFAP119, SAMM50, CD99L2, ADGRL1, RPH3A, PITPNB, HAP1, NAPA, ZNF585A, KIAA0513, PLCXD1, PAK3, ATL1, RPS6KA6, EIF4ENIF1, ACTR5, SHANK1
Column: elife-70779-fig8-data2.xlsx-Raw_enrichment_results-Unnamed_1103
Caption: of the adjusted p-value of each term. See also Figure 8—source data 1 and **Figure 8—source data 2**  Enrichment results of the genes in the consensus module (colored ‘turquoise’)

Genes (198): SCARF2, ATXN7L3, NCAN, CAPN5, UTP14C, PDZD4, CEP76, ARHGAP28, SLC12A5, FLOT2, ZCCHC3, PSMD12, RPP25, TAFA2, PISD, CILP2, MISP, FOSB, PCNT, PLCXD1, ZNF587B, XKR7, GPC3, HDHD2, PHKB, DOK6, PPP5C, RORA, GALK2, ASPDH, KDM2B, RSPH14, GTSE1, DLG4, TMEM97, ARHGAP36, EPB41L3, RADX, ANKEF1, CABP7, SCRT2, ZNF726, ZNF91, TANGO2, XBP1, GRIN2D, MAST1, BCR, FAM161B, DEF8, CIT, ZNF569, PACSIN2, EXOSC6, HDX, GALR3, PPP1R12C, HAS3, MPHOSPH8, SLC4A8, MANSC1, PPP1R3F, RANGAP1, MED31, GID8, LENG9, ADAD2, MIP, ZNF839, NTHL1, SPRED1, SULT1A4, ABAT, NR2E3, CBX8, SYNGR4, SEC23A, MZT1, TRAP1, C19orf73, PHLDB3, NHSL2, METTL22, SLC9A5, KPNA3, PNMA8A, PIGQ, WDR13, JAG2, EIF1AX, ATCAY, SHC2, EIF5, MYZAP, GDI1, PHLPP2, LRFN5, ZNF671, RPS6KA6, OR2C1, ZNF286A, LRRC37A, NAPB, PITPNM3, UPF3B, HS3ST4, DTX1, LONP1, KLHL10, PPP1R16B, NXPH3, PRDM4, ATP8A2, LTK, AURKA, IRGQ, PARVB, NIN, GRK3, POLR1G, NACC1, KCNC3, TTLL12, B4GALT6, TXNDC11, MAGED4B, TEX29, MOAP1, GABRQ, NOL4, NEUROD2, PYDC1, SMIM17, CLPTM1, ATP1A3, GDAP1L1, DHRS11, CLUL1, RTL1, NEDD4L, RAD23A, CORO7, HEXIM1, FAM234B, KREMEN2, PPP1R3E, GNG7, DET1, TRPC5, SLC1A6, DPF1, CSNK2A1, ST8SIA5, INSM2, FBXL19, AKAP8, TMOD2, PARN, BRMS1L, GSPT1, PCSK2, KLK10, EIF2AK4, RSPO4, SCO1, DOC2A, SHD, CAMKK2, ACTN1, CACNG4, ZNF875, RBM11, GATC, KPTN, H4C16, NOS2, SPPL3, FBXL16, CDKN2D, MAGEL2, SLC39A6, TCEAL1, CD276, SPNS2, NIPA2, BLOC1S3, ZNF329, ARCN1, TAMALIN, GPRASP3, DACT3, GEMIN7, SULT1A1, PRIM1, GPATCH1, GSE1, ASMTL, ZNF554
Column: elife-70779-fig8-data2.xlsx-Raw_enrichment_results-Unnamed_1104
Caption: of the adjusted p-value of each term. See also Figure 8—source data 1 and **Figure 8—source data 2**  Enrichment results of the genes in the consensus module (colored ‘turquoise’)

Genes (196): NUDT10, UBL4A, LPIN2, NUDT14, CHRNA4, LRRC36, NRSN2, COG1, STK35, SEH1L, TBC1D8B, SCAMP5, SACK1D, MED31, PKMYT1, STK26, BUB1B, GEMIN7, NOMO1, CSTF1, BFSP1, NLRP2, ASXL3, GDI1, NPIPB12, TBC1D22A, CCDC157, NUP50, NRIP1, BORCS5, RUNDC3A, GNAZ, TRAF3, MADCAM1, TCEAL1, ZNF570, TSLIG3B, RHOF, HDHD2, IL17RA, MOCOS, FSD1, SPRYD4, LIPC, PI4KA, FGD1, TTC19, CKAP2, HAPLN4, MESP1, VMA12, CBX4, NSDHL, KCNH4, PCSK1N, SCN8A, PKD1, DACT3, INSYN1, STX1B, RALGAPA1, PBX4, ZNF821, HSP90AA1, NIP7, ZSCAN1, PGAP3, ZNF814, HEXIM2, GRP, DLEU7, TRAPPC6B, UNC119B, MAPRE2, MRM1, ADPRM, STRN4, EIF3C, RHOXF1, SYNDIG1, KDM8, RTL5, FAM156A, DNAJA3, ZC3H7A, TMEM200C, ZNF544, TASP1, AKAP8, RNF34, FAM117A, ERCC2, LEO1, ZNF681, CHM, IER2, ZNF93, RPAP1, H2AJ, TLCD3B, UBR7, TMEM186, SEZ6L, TRMT61A, PSPC1, SLC22A17, SEC23A, LRRC37A2, CYTH2, PAK1, RAB40C, NLK, ZNF74, TLN2, BICDL1, COQ6, CALM3, MTCL1, FARSA, GRIK5, SERINC3, DLG4, FOSB, IGLON5, YBX2, SPINT2, KREMEN1, ADCY9, PPFIA3, PPP6R1, GSG1, DDX6, PPM1H, DIAPH2, WIZ, ANKRD54, WSCD2, ZNF835, VPREB3, ZNF569, KLF5, THOP1, DDX54, MYBBP1A, FANCM, KLHL13, WFDC1, ZNF174, ASMT, CACNG1, FAM110A, SDR9C7, N4BP1, DTWD1, HPRT1, TP53RK, PPP1R37, CNKSR2, LRRC4B, C12orf43, RTN2, EEF2, ABHD12B, GARIN5A, MPPED1, SLC5A2, SENP8, HAPSTR1, PRR14L, DHRS13, SRXN1, GNG13, CTIF, NAPA, GALNT16, RASL10A, C16orf95, RNF6, VSTM2B, TM9SF4, MLLT1, WDR88, ZC3H7B, NACC1, RTTN, KCNN4, AARS1, CARM1, NDN, ZNF556, TTLL1, NR4A1, SHISA9, PLPPR3, SOX1, ZNF575
Column: elife-70779-fig8-data2.xlsx-Raw_enrichment_results-Unnamed_1105
Caption: of the adjusted p-value of each term. See also Figure 8—source data 1 and **Figure 8—source data 2**  Enrichment results of the genes in the consensus module (colored ‘turquoise’)

Paper: PMC9005191 (part 98 of 167)
